Paper: PMC7789675
Gene lists read by software from the paper's tables and supplementary files (Rummagene). Names were converted to human gene symbols, whatever the organism studied; row order is not kept.

Column: 12893_2020_Article_1014.nxml--Gene
Caption: by DNA-based hybrid capture. NGS could detect the potential deleterious and damaging mutations (Table **1**)  The gene mutations detected via NGS in the patient with RDDATMNFKBIAFAT1MLH1CUL3RPTOR
Genes (6): ATM, CUL3, FAT1, MLH1, NFKBIA, RPTOR
